Paper: PMC12641905
Source: Rummagene, which extracts columns of genes from supplementary tables. Genes are given as human symbols even where the study used another organism, and not in the table's order.

Column: jox-15-00193.nxml-Table_3-Sampling_Point
Genes (5): SP2, SP5, SP4, SP3, SP1
